Paper: PMC5828303
Gene lists read by software from the paper's tables and supplementary files (Rummagene). Names were converted to human gene symbols, whatever the organism studied; row order is not kept.

Column: main.nxml--Gene
Caption: RNA-seq and microarray data (see Methods for details), which was designated the 7-circRNA signature (**Table 1**)  The 7-circRNA signatureIRAK3PRKCBIFNGR2ASAP2PTK2GSK3BCSF2RB
Genes (7): ASAP2, CSF2RB, GSK3B, IFNGR2, IRAK3, PRKCB, PTK2
